Paper: PMC11301219
Source: Rummagene, which extracts columns of genes from supplementary tables. Genes are given as human symbols even where the study used another organism, and not in the table's order.

Column: mmc1.xlsx-gene-AES
Genes (78): MMP7 TCF7L1 PORCN BCL9 WNT16 LEF1 DAAM1 CTBP1 FZD3 WNT7B CCND1 AXIN1 NFATC1 RHOA CTNNB1 DKK3 WNT8A PITX2 RUVBL1 TCF7 PYGO1 FZD4 WNT1 FZD5 WNT2 FZD2 DKK1 WNT5A FZD9 GSK3B WNT5B CSNK2A1 FOXN1 AXIN2 DVL2 WNT9A GSK3A SOX17 TLE1 CSNK1A1 FRAT1 WNT4 PPARD FBXW4 WNT2B KREMEN1 FZD8 MYC DAB2 FBXW11 DIXDC1 RHOU WNT3A VANGL2 FZD1 WNT6 LRP6 CCN4 EP300 SFRP1 JUN WIF1 FGF4 WNT11 NKD1 LRP5 FZD6 SFRP4 WNT7A FZD7 PRICKLE1 WNT3 APC CCND2 WNT10A CXXC4 DVL1 NLK
